Paper: PMC12280411
Gene lists read by software from the paper's tables and supplementary files (Rummagene). Names were converted to human gene symbols, whatever the organism studied; row order is not kept.

Column: mmc1.docx-0-Gene_id; mmc3.docx-0-Genes
Genes (5): EPAS1, GOT1, SLC2A6, SLC40A1, RRM2

Column: mmc2.docx-0-DRFs
Genes (52): SCP2, GOT1, GABARAPL2, NFS1, DPP4, HERPUD1, MAPK3, EPAS1, MAPK9, PEBP1, SLC38A1, PRKAA2, ZEB1, NFE2L2, SLC2A6, TXNIP, AURKA, SLC40A1, BNIP3, SLC1A5, AGPAT3, MAPK1, IL33, MAPK8, NRAS, RRM2, SLC7A11, SLC1A4, G6PD, GCLC, VDAC2, CHMP6, EGFR, NCOA4, DDIT3, TLR4, EIF2S1, ACO1, RB1, NQO1, LURAP1L, EMC2, SNX4, CARS1, SIRT1, SRC, CHMP5, BID, MAP3K5, BAP1, FANCD2, LPCAT3
